Paper: PMC7097401
Source: Rummagene, which extracts columns of genes from supplementary tables. Genes are given as human symbols even where the study used another organism, and not in the table's order.

Column: 41580_2013_Article_BFnrm3601.nxml--Nomenclature
Caption: reflect the different catalytic properties and structural features of the enzymes within this family5 (**Table 1**)  Nomenclature of enzymes controlling ADP-ribosylation PowerPoint slideARTD1ARTD5ARTD6ARTD7ARTD8ARTD9ARTD10ARTD11ARTD12ARTD13ARTD14ARTD15ARTD16ARTD17C6orf130MacroD1MacroD2
Genes (15): PARP11, ZC3HAV1, PARP14, OARD1, PARP10, TIPARP, PARP6, PARP8, TNKS2, PARP15, PARP9, TNKS, PARP12, PARP1, PARP16
